Paper: PMC11523938
Gene lists read by software from the paper's tables and supplementary files (Rummagene). Names were converted to human gene symbols, whatever the organism studied; row order is not kept.

Column: 44276_2024_45_MOESM1_ESM.xlsx-Feuil1-Unnamed_0
Genes (5): APC, BLM, GREM1, MSH2, MSH6
